Paper: PMC12852727
Source: Rummagene, which extracts columns of genes from supplementary tables. Genes are given as human symbols even where the study used another organism, and not in the table's order.

Column: 41598_2025_33901_MOESM8_ESM.xlsx-TableS1-Unnamed_6; 41598_2025_33901_MOESM8_ESM.xlsx-TableS1-Unnamed_7
Genes (23): MYBPC3, MYL3, TBX19, ACTC1, CLCN2, LAMP2, TNNT2, DSP, MYH7, ALPK3, BAG3, FHL1, TNNI3, FLNC, DES, RBM20, CRYAB, TTN, LMNA, NEXN, TPM1, DMD, FHOD3

Column: 41598_2025_33901_MOESM8_ESM.xlsx-TableS2-Unnamed_1
Genes (36): HK1, TSHZ1, NBEA, RIMS1, DLG4, NUP85, TBX20, ANK2, GPRASP2, DMD, IQSEC1, TCOF1, DCHS1, NONO, EEF2, SCN5A, IDS, PTCH1, RS1, ADGRG2, FHL1, GLA, SPTB, TSC2, DSP, XK, PAX6, ATP6V0A1, LMNA, CYP26B1, KLHL3, NSD2, CACNA1C, CCT5, TP63, SHH

Column: 41598_2025_33901_MOESM8_ESM.xlsx-TableS3-Table_S3_burden_genes_related_with_cardiomyopathy
Genes (144): WDR26, NFKBIA, GRHL3, TP73, HNF1A, WIPF1, NXN, SHANK3, LCP2, SLC4A4, AHDC1, ATXN1, FOXP1, SMARCC2, CTNNA1, ZFHX4, TBC1D20, GATA6, SEC61A1, FGF10, SKI, PUM1, DSG1, STXBP1, MYT1L, TAF1, CIC, CCDC22, CDC42BPB, FGFR1, IDS, RYR2, EGLN1, RELA, IKBKB, SCN1A, PRKACA, ABCA2, ZCCHC8, SLC12A5, SEPTIN9, BMP4, RBM15, CLCN5, MACF1, KIF23, THRB, BRPF1, MTOR, BRAF, HELLS, ACTN2, PCDH19, ROR1, FEZF1, PPP2R5D, KANSL1, RPGR, SMARCAD1, TBX5, ZNFX1, DLL4, SOS2, RBPJ, RS1, CSNK1D, NDST1, SYT2, EML1, COPB1, GPHN, NFKB2, AHR, IRX5, POLR2A, NR4A3, BMPR2, PGAP2, SON, ANOS1, SYT14, GRID2, DUSP6, NR3C1, MID1, TAOK1, EXOC8, CACNA1D, KLHL15, COL2A1, ADCY5, KIF4A, ATP1A1, UBTF, DNM2, TOP2B, HNRNPA1, KLHL3, STAT1, ANTXR1, FBXO11, PACS1, GABRA1, CELF2, FTSJ1, FOXJ1, SLC30A10, PRKAR1A, NR0B1, ITCH, SPRY2, MBD5, KCNB1, HCFC1, PDE4D, HK1, MORC2, PLAG1, OGDH, ZNF644, TBX20, LMNA, MAGED2, SYN1, SHH, GPC3, TAB2, TLR7, IVNS1ABP, CTBP1, IGF2R, FOXP2, PIK3CD, ANK3, ZIC3, SLC2A1, ANKRD17, EIF3F, DLC1, WT1, ATP2C1, CYFIP2, SOS1, IL21R

Column: 41598_2025_33901_MOESM8_ESM.xlsx-TableS4-Unnamed_1
Genes (23): SPRY2, NR3C1, RELA, FGFR1, SCN1A, MYT1L, OGDH, PPP2R5D, AHR, BRAF, ATP1A1, RYR2, IL21R, CACNA1D, HNF1A, PDE4D, TBX21, THRB, ANK3, NFKBIA, GRID2, TLR7, COL2A1
